Paper: PMC12467399
Gene lists read by software from the paper's tables and supplementary files (Rummagene). Names were converted to human gene symbols, whatever the organism studied; row order is not kept.

Column: biomedicines-13-02143.nxml-Table_5-Parameter
Genes (6): MMP26, MMP10, MMP7, MMP3, MUC16, WFDC2
